Paper: PMC7210482
Gene lists read by software from the paper's tables and supplementary files (Rummagene). Names were converted to human gene symbols, whatever the organism studied; row order is not kept.

Column: jamanetwopen-3-e203382.nxml--Gene
Caption: mean [SD] age, 38.4 [8.5] years. In total, 42 DNVs were identified in cases (**Table**)  List of 42 De Novo Variants Identified in 43 Affected Offspring From 18 Multiplex Families With BDABCA3ABCG1B9D2BMP1C17orf107C19orf53CHN1DBF4BDCBLD2DCLK1DDOSTEIF4EFAM151BFSD2GALNT13HPIYDMAP4MTCH1NET1OR2AG2PCPCDHGC5PGAP2PHTF1PLEKHA1PTPN21RANBP3SOAT2SRGAP1STRNTEX15UBE2MUBE2OUNC5CVIL1WDFY3WDHD1YBX1ZNF749ZNF831ZNFX1
Genes (42): ABCA3 ABCG1 B9D2 BMP1 C17orf107 C19orf53 CHN1 DBF4B DCBLD2 DCLK1 DDOST EIF4E FAM151B FSD2 GALNT13 HP IYD MAP4 MTCH1 NET1 OR2AG2 PC PCDHGC5 PGAP2 PHTF1 PLEKHA1 PTPN21 RANBP3 SOAT2 SRGAP1 STRN TEX15 UBE2M UBE2O UNC5C VIL1 WDFY3 WDHD1 YBX1 ZNF749 ZNF831 ZNFX1
